Source: Rummagene, which extracts columns of genes from supplementary tables. Genes are given as human symbols even where the study used another organism, and not in the table's order.

Genes (269): ABI3BP, ABTB2, ACHE, ADAMTS4, ADORA2A, AFF3, ALPK2, AMPD3, ANKRD33B, ANXA8L1, APOL1, APOL3, APOL6, ATP2B1, B2M, BAHCC1, BAMBI, BCL3, BDKRB1, BIRC2, BIRC3, BTN3A1, BTN3A3, C1QTNF1, C1S, C3, CCL2, CCL5, CD40, CD47, CD82, CD83, CDC14A, CEMIP, CERS4, CFB, CFLAR, CGNL1, CHST15, CHST2, CLMP, CMPK2, COL11A2, COL5A3, CPEB2, CSF1, CTHRC1, CXCL1, CXCL2, CXCL3, CXCL8, CYLD, CYP1B1, CYP27B1, DDX60, DENND3, DHX58, DLL4, DMD, DTX3L, DTX4, DUSP6, EDARADD, EHD1, ELOVL7, ERAP2, ESM1, ETV7, FAM43A, FBXO32, FCHO1, FLT1, FOXO1, FSD1L, FSTL3, G0S2, GATA6, GBP1, GBP4, GPR137B, GPRC5B, HAPLN3, HECW2, HERC5, HERC6, HES4, HEY1, HIPK2, HLA-B, HLA-F, HS3ST3A1, ICAM1, ICOSLG, IER3, IFI30, IFI35, IFI44, IFI6, IFIH1, IFIT1, IFIT2, IFIT3, IFNGR2, IKBKE, IL15, IL15RA, IL1R1, IL32, IL6, INHBA, INSIG1, IRAK2, IRF1, ISG20, ITGB8, JAG1, JAK3, JAM2, JUNB, KCNQ4, KLF4, KLF5, KLF9, KRT7, LAMB3, LAMC2, LCP1, LGI2, LIF, LIPG, LITAF, LPXN, LRIG1, LRRC32, LUM, MAP3K14, MAP3K8, MMD, MME, MMP9, MSC, MSX1, MT2A, MTSS1, MX1, MX2, NAT1, NCOA7, NFE2L3, NFKB1, NFKB2, NFKBIA, NFKBIE, NFKBIZ, NIBAN1, NINJ1, NMNAT2, NR4A3, NRP2, NTN1, NUAK2, NXPH3, OAS2, OAS3, OASL, P3H2, PANX1, PAPLN, PARP10, PARP12, PARP14, PDE4B, PDLIM4, PHLDA2, PKP1, PLA2G4C, PLAAT4, PLAU, PLD1, PLPP3, PMAIP1, PNRC1, PRDM1, PRRX1, PSMB10, PSMB9, PTGER4, PTK2B, PTX3, RASGRP1, RASSF2, RASSF4, RASSF5, RELB, RFTN1, RGS2, RGS3, RHEBL1, RIGI, RNF19B, ROBO1, ROBO4, RRAD, RUNX3, S100A3, S1PR2, S1PR3, SAMD9L, SELENOM, SERPINA1, SERPINB2, SERPINB7, SERPINB9, SIX1, SIX2, SLC16A9, SLC2A6, SLC39A14, SLC7A2, SLFN5, SNN, SOCS1, SOD2, SPOCK2, SQOR, SRGN, STAT5A, STING1, STK17B, STRA6, SUSD4, SYNGR2, TAMALIN, TAP1, TAP2, TAPBP, TFPI2, THEMIS2, TIFA, TIMP3, TLR4, TM4SF1, TMEM119, TMEM132A, TMEM51, TNFAIP2, TNFAIP3, TNFAIP6, TNFAIP8, TNFRSF14, TNFRSF1B, TNFRSF9, TNFSF4, TNIP1, TRAF1, TRIM16, TRIM47, UNC13A, UNC5B, USP18, USP43, VASH2, VCAM1, WT1, XAF1, ZC3H12A, ZC3H12C, ZFP36L2, ZSWIM4
Column: NIHMS1522095-supplement-Supp_Table_1.docx-0-Gene_name
Caption: the 237 NIK-stimulated genes in a one-gene to one-well format (Extended Data Fig. 2, **Table S1**)

Genes (81): ABLIM1, AHNAK2, ANKRD30B, ANP32B, ANXA1, APLN, ATP8B1, BCAR3, BDNF, BEX1, CACNG4, CCDC80, CHRDL1, CPA4, CPNE7, CRABP2, CYFIP2, DGKA, DIO2, DOK5, DST, EDA2R, ELFN2, EPHA3, EPS8L2, FLNC, FST, GALNT5, GKAP1, GPRC5A, HSPA1A, HSPA1B, HSPA6, ID1, ID2, IGFBP3, IGFBP5, INPP4B, INPP5D, KIF21A, KIT, KRT18, KRT8, LMO7, LOC728392, LRATD2, MAP3K7CL, MEDAG, MEST, MYPN, NCAM2, NEXN, NIPAL3, NR2F2, NRXN3, NUPR1, OSBPL10, PALM3, PDE1C, PLXNB3, PPP2R2B, PSG4, PSG5, RHOBTB3, RHOD, SCN9A, SEMA3B, SFRP1, SH2D4A, SPACA6, SYNE1, SYTL5, TBX15, TCEAL3, TCEAL4, TNIK, TP53I3, UTRN, ZFHX4, ZNF185, ZRSR2
Column: NIHMS1522095-supplement-Supp_Table_1.docx-1-Gene_name
Caption: the 237 NIK-stimulated genes in a one-gene to one-well format (Extended Data Fig. 2, **Table S1**)

Genes (98): ABCG1, ABI3BP, ACKR3, ADAM23, ADAM8, ADAMTS9, AFF2, ANKRD22, ANO9, ANXA10, BDKRB2, C1R, C1RL, C1S, C3, CABP4, CCN2, CCN4, CD74, CDKN2B, CFB, CLGN, COL5A3, CPPED1, CX3CL1, CYP27B1, CYTH4, DAG1, DCN, DHRS9, DRAM1, DSC2, ELF3, ENPP4, FABP6, FLRT2, FRMD4B, GCNT3, GLDN, GPRC5B, GRAMD1B, HBEGF, IL2RG, IL4I1, IL6, INHBE, KCND1, KCNT2, LAMB3, LAMC2, LAPTM5, LHFPL6, LPAR1, LRRN1, LYPD3, MCTP2, MGP, MR1, MTUS2, MUC13, MX2, NEDD9, NR4A1, P2RX1, PCOLCE2, PON3, PTGFR, PTX3, RNASE4, ROBO1, SAMD4A, SCN1B, SERPINB3, SERPINB4, SERPINE2, SHC4, SLC26A9, SLC7A7, SLC9A9, SLFN11, SLIT2, SORBS1, SSTR1, STAP2, STYK1, TFEC, TGFB2, TLR1, TLR2, TMEM119, TMTC2, TNFRSF6B, TNFSF4, TP63, TRIQK, UNC13A, VASN, ZNF385A
Column: NIHMS1522095-supplement-Supp_Table_6.docx-0-Gene_name
Caption: regulation of gene expression programs, WT and SIX1−/− SIX2−/− H1792 NSCLCs were treated with BV**6**

Genes (116): ABCA13, AGPAT4, APOBEC3G, ARID3B, ARMC9, ATOH8, BCL2A1, BMP2, CCDC71L, CD274, CD38, CD82, CD83, CDKN1A, CLMP, CMKLR1, COL6A2, CPEB4, CSF2, CSF3, CSGALNACT2, CST2, CXCL1, CXCL3, CXCL5, CXCL6, CXCL8, CYTIP, DUSP1, EGR1, EGR2, EGR3, ELOVL7, EREG, F2RL3, FAM167A, FAM43A, FBXO32, FBXW10, FCMR, FER1L6, FIBIN, GBP3, GBP4, GBP5, GCNT2, GJB2, GK, GNG4, GPR68, HOXC6, IER3, IGFBP1, IGFBP3, IGFBP7, IGFN1, IL11, IL1B, IL24, INHBA, INSIG1, ITGA1, KCNN3, KREMEN1, MAFF, MAP3K5, MEGF6, MMP1, MMP10, MTMR7, MYZAP, NDNF, NKD2, NPTX1, NRG1, OSGIN2, PDE3A, PDE4B, PHLDA2, PIK3CD, PITPNC1, PLA2G4A, PLAU, PRDM1, PTGS2, PTPRN2, RAI14, RARRES1, RASD1, RASGRP3, RCSD1, RFTN1, RFX8, RIPOR3, SCUBE1, SERPINB2, SERPIND1, SLC16A6, SLC1A1, SLC22A31, SLC7A2, SOX4, SQOR, ST6GALNAC2, STC1, STX11, TFPI2, TMCC3, TMEM154, TNFAIP6, TNFSF11, TP53I11, TRAF1, TRPA1, TUBB2B, WNT5A
Column: NIHMS1522095-supplement-Supp_Table_4.docx-0-Gene_name
Caption: upregulated in SIX1−/− SIX2−/− cells (cluster 1, Fig. 4f, Extended Data Fig. 10a and **Table S4**)

Genes (224): ABI3BP, ACHE, ADAMTS4, ADORA2A, AMPD3, ANXA8L1, APOL1, B2M, BAMBI, BCL3, BDKRB1, BIRC2, BIRC3, BTN3A1, BTN3A3, C1QTNF1, C1S, CCL2, CCL5, CD40, CD47, CD82, CD83, CDC14A, CEMIP, CERS4, CFB, CFLAR, CGNL1, CHST15, CHST2, CLMP, COL11A2, CSF1, CTHRC1, CXCL2, CXCL3, CXCL8, CYP1B1, CYP27B1, DDX60, DHX58, DMD, DTX3L, DTX4, DUSP6, EDARADD, ELOVL7, ERAP2, ESM1, ETV7, FAM43A, FBXO32, FCHO1, FOXO1, FSD1L, FSTL3, G0S2, GATA6, GBP1, GBP4, GPR137B, GPRC5B, HAPLN3, HERC5, HERC6, HES4, HEY1, HIPK2, HLA-B, HLA-F, HS3ST3A1, ICAM1, ICOSLG, IER3, IFI30, IFI35, IFI44, IFI6, IFIH1, IFIT1, IFIT2, IFIT3, IFNGR2, IKBKE, IL15, IL15RA, IL32, IL6, INSIG1, IRAK2, IRF1, ISG20, ITGB8, JAG1, JAK3, JAM2, JUNB, KLF4, KLF5, KLF9, KRT7, LAMC2, LCP1, LGI2, LIF, LIPG, LITAF, LPXN, LRIG1, LRRC32, LUM, MAP3K14, MAP3K8, MMD, MME, MMP9, MSC, MSX1, MT2A, MX1, NAT1, NCOA7, NFE2L3, NFKB1, NFKBIE, NFKBIZ, NIBAN1, NINJ1, NMNAT2, NR4A3, NTN1, NUAK2, NXPH3, OAS2, OAS3, OASL, P3H2, PANX1, PARP12, PDLIM4, PHLDA2, PKP1, PLA2G4C, PLD1, PLPP3, PMAIP1, PNRC1, PRDM1, PRRX1, PSMB10, PSMB9, PTGER4, PTK2B, PTX3, RASGRP1, RASSF2, RASSF4, RASSF5, RELB, RFTN1, RGS2, RGS3, RHEBL1, RIGI, RNF19B, ROBO1, ROBO4, RRAD, RUNX3, S100A3, S1PR2, S1PR3, SELENOM, SERPINB2, SERPINB7, SERPINB9, SIX1, SIX2, SLC2A6, SLC39A14, SLC7A2, SLFN5, SNN, SOCS1, SOD2, SPOCK2, SQOR, SRGN, STAT5A, STING1, STK17B, STRA6, SUSD4, SYNGR2, TAP1, TAP2, TAPBP, TFPI2, THEMIS2, TIFA, TIMP3, TM4SF1, TMEM132A, TMEM51, TNFAIP2, TNFAIP3, TNFAIP6, TNFAIP8, TNFRSF14, TNFRSF1B, TNFRSF9, TNFSF4, TNIP1, TRAF1, TRIM16, TRIM47, UNC5B, USP18, VASH2, VCAM1, WT1, XAF1, ZFP36L2
Column: NIHMS1522095-supplement-Supp_Table_2.docx-0-Shigella; NIHMS1522095-supplement-Supp_Table_2.docx-0-Listeria; NIHMS1522095-supplement-Supp_Table_2.docx-2-SINV
Caption: genes in a one-gene to one-well format (Extended Data Fig. 2, Table S1 and **S2**)

Genes (223): ABI3BP, ACHE, ADAMTS4, ADORA2A, AMPD3, ANXA8L1, APOL1, B2M, BAMBI, BCL3, BDKRB1, BIRC2, BIRC3, BTN3A1, BTN3A3, C1QTNF1, C1S, CCL2, CCL5, CD40, CD47, CD82, CD83, CDC14A, CEMIP, CERS4, CFB, CFLAR, CGNL1, CHST15, CHST2, CLMP, COL11A2, CSF1, CTHRC1, CXCL2, CXCL3, CXCL8, CYP1B1, CYP27B1, DDX60, DHX58, DMD, DTX3L, DTX4, DUSP6, EDARADD, ELOVL7, ERAP2, ESM1, ETV7, FAM43A, FBXO32, FCHO1, FOXO1, FSD1L, FSTL3, G0S2, GATA6, GBP1, GBP4, GPR137B, GPRC5B, HAPLN3, HERC5, HERC6, HES4, HEY1, HIPK2, HLA-B, HLA-F, HS3ST3A1, ICAM1, ICOSLG, IER3, IFI30, IFI35, IFI44, IFI6, IFIH1, IFIT1, IFIT2, IFIT3, IFNGR2, IKBKE, IL15, IL15RA, IL32, IL6, INSIG1, IRAK2, IRF1, ISG20, ITGB8, JAG1, JAK3, JAM2, JUNB, KLF4, KLF5, KLF9, KRT7, LAMC2, LGI2, LIF, LIPG, LITAF, LPXN, LRIG1, LRRC32, LUM, MAP3K14, MAP3K8, MMD, MME, MMP9, MSC, MSX1, MT2A, MX1, NAT1, NCOA7, NFE2L3, NFKB1, NFKBIE, NFKBIZ, NIBAN1, NINJ1, NMNAT2, NR4A3, NTN1, NUAK2, NXPH3, OAS2, OAS3, OASL, P3H2, PANX1, PARP12, PDLIM4, PHLDA2, PKP1, PLA2G4C, PLD1, PLPP3, PMAIP1, PNRC1, PRDM1, PRRX1, PSMB10, PSMB9, PTGER4, PTK2B, PTX3, RASGRP1, RASSF2, RASSF4, RASSF5, RELB, RFTN1, RGS2, RGS3, RHEBL1, RIGI, RNF19B, ROBO1, ROBO4, RRAD, RUNX3, S100A3, S1PR2, S1PR3, SELENOM, SERPINB2, SERPINB7, SERPINB9, SIX1, SIX2, SLC2A6, SLC39A14, SLC7A2, SLFN5, SNN, SOCS1, SOD2, SPOCK2, SQOR, SRGN, STAT5A, STING1, STK17B, STRA6, SUSD4, SYNGR2, TAP1, TAP2, TAPBP, TFPI2, THEMIS2, TIFA, TIMP3, TM4SF1, TMEM132A, TMEM51, TNFAIP2, TNFAIP3, TNFAIP6, TNFAIP8, TNFRSF14, TNFRSF1B, TNFRSF9, TNFSF4, TNIP1, TRAF1, TRIM16, TRIM47, UNC5B, USP18, VASH2, VCAM1, WT1, XAF1, ZFP36L2
Column: NIHMS1522095-supplement-Supp_Table_2.docx-1-EAV
Caption: genes in a one-gene to one-well format (Extended Data Fig. 2, Table S1 and **S2**)

Genes (224): ABI3BP, ACHE, ADAMTS4, ADORA2A, AMPD3, ANXA8L1, APOL1, B2M, BAMBI, BCL3, BDKRB1, BIRC2, BIRC3, BTN3A1, BTN3A3, C1QTNF1, C1S, CCL2, CCL5, CD40, CD47, CD82, CD83, CDC14A, CEMIP, CERS4, CFB, CFLAR, CGNL1, CHST15, CHST2, CLMP, COL11A2, CSF1, CTHRC1, CXCL2, CXCL3, CXCL8, CYP1B1, CYP27B1, DDX60, DHX58, DMD, DTX3L, DTX4, DUSP6, EDARADD, ELOVL7, ERAP2, ESM1, ETV7, FAM43A, FBXO32, FCHO1, FOXO1, FSD1L, FSTL3, G0S2, GATA6, GBP1, GBP4, GPR137B, GPRC5B, HAPLN3, HERC5, HERC6, HES4, HEY1, HIPK2, HLA-B, HLA-F, HS3ST3A1, ICAM1, ICOSLG, IER3, IFI30, IFI35, IFI44, IFI6, IFIH1, IFIT1, IFIT2, IFIT3, IFNGR2, IKBKE, IL15, IL15RA, IL32, IL6, INSIG1, IRAK2, IRF1, ISG20, ITGB8, JAG1, JAK3, JAM2, JUNB, KLF4, KLF5, KLF9, KRT7, LAMC2, LGI2, LIF, LIPG, LITAF, LPXN, LRIG1, LRRC32, LUM, MAP3K14, MAP3K8, MMD, MME, MMP9, MSC, MSX1, MT2A, MX1, NAT1, NCOA7, NFE2L3, NFKB1, NFKBIE, NFKBIZ, NIBAN1, NINJ1, NMNAT2, NR4A3, NTN1, NUAK2, NXPH3, OAS2, OAS3, OASL, P3H2, PANX1, PARP12, PDLIM4, PHLDA2, PKP1, PLA2G4C, PLAAT4, PLD1, PLPP3, PMAIP1, PNRC1, PRDM1, PRRX1, PSMB10, PSMB9, PTGER4, PTK2B, PTX3, RASGRP1, RASSF2, RASSF4, RASSF5, RELB, RFTN1, RGS2, RGS3, RHEBL1, RIGI, RNF19B, ROBO1, ROBO4, RRAD, RUNX3, S100A3, S1PR2, S1PR3, SELENOM, SERPINB2, SERPINB7, SERPINB9, SIX1, SIX2, SLC2A6, SLC39A14, SLC7A2, SLFN5, SNN, SOCS1, SOD2, SPOCK2, SQOR, SRGN, STAT5A, STING1, STK17B, STRA6, SUSD4, SYNGR2, TAP1, TAP2, TAPBP, TFPI2, THEMIS2, TIFA, TIMP3, TM4SF1, TMEM132A, TMEM51, TNFAIP2, TNFAIP3, TNFAIP6, TNFAIP8, TNFRSF14, TNFRSF1B, TNFRSF9, TNFSF4, TNIP1, TRAF1, TRIM16, TRIM47, UNC5B, USP18, VASH2, VCAM1, WT1, XAF1, ZFP36L2
Column: NIHMS1522095-supplement-Supp_Table_2.docx-1-WNV; NIHMS1522095-supplement-Supp_Table_2.docx-2-PIV3
Caption: genes in a one-gene to one-well format (Extended Data Fig. 2, Table S1 and **S2**)

Genes (258): ABI3BP, ACAN, ADAMDEC1, ADAMTS14, ADAMTS4, ADGRG2, ANKRD1, AQP9, BARX2, BCAS1, BCL2A1, BIRC3, BLK, BMP2, BMP8A, BST2, C2CD4A, C8orf48, CA4, CACNA1E, CAMK1G, CASQ1, CASR, CCDC102B, CCL1, CCL11, CCL17, CCL19, CCL2, CCL22, CCL3, CCL3L1, CCL3L3, CCL4, CCR7, CD86, CDX1, CELA2B, CFH, CGNL1, CHST2, CHST4, CITED4, CLDN1, CLDN16, CNPY1, COL5A3, CRTAC1, CSF2, CSF3, CSMD1, CST1, CST4, CTSS, CXCL1, CXCL2, CXCL3, CXCL5, CXCL8, CXCL9, CXCR2, CYP1A1, CYP3A5, CYP7B1, DCLK3, DEFB124, DLEC1, DLL4, DNAH3, DUSP2, DUSP6, DYSF, EBI3, EDNRA, EHF, ENPP3, ENTPD2, EPHB1, EPO, ESM1, ESRRB, ETV3L, FABP4, FABP6, FAM151A, FAM180A, FCAMR, FCER2, FCGR2A, FLT1, FOXN1, FSD1L, GABRA5, GALNT15, GBP1, GBP5, GBP6, GCGR, GCKR, GFI1B, GPR132, HECW2, HLA-DOB, HLA-DQA1, HMSD, HS3ST3B1, ICOSLG, IER3, IFNL1, IGF1, IL13, IL1A, IL1B, IL23A, IL27, IL2RG, IL33, IL6, ILDR1, INHBA, IRF4, ISLR, JAG1, JPH4, KCNK5, KCNQ2, KCNQ4, KIRREL2, KLHL38, KRT14, KRT2, KRT3, KRT79, LAMP3, LAPTM5, LCE3A, LCE3D, LCE3E, LCN10, LCN6, LCP2, LGI1, LHFPL1, LIF, LIPG, LRFN5, LRRC55, MACC1, MAGEB1, MAOA, MAP3K8, MAS1, MCHR1, MGAT4C, MMP1, MMP12, MMP20, MMP8, MMP9, MSC, MYLK3, NAV3, NCF2, NCOA7, NFKBIZ, NLRP3, NMNAT2, NPHS1, NR1H4, NRIP2, NRP2, OLFM3, OR5H15, OR5K3, OR5K4, OXTR, PAPPA, PDE1A, PDE4B, PDPN, PI3, PIGR, PIK3R5, PKNOX2, PLAU, PLPP3, POPDC2, POU2F2, PPFIBP2, PRLR, PRSS22, PTAFR, PTK2B, RASSF5, RCSD1, RDH8, RHEX, RNF19B, ROBO2, SBSN, SCARA5, SERPINA9, SERPINB10, SERPINB2, SERPINB7, SFTPA1, SFTPA2, SHH, SIGLEC15, SLAMF1, SLC17A6, SLC5A8, SLFN5, SMTNL2, SNCAIP, SOCS1, SPATA31D1, SPATS1, SPDYE1, SPDYE5, SPDYE6, ST8SIA1, STK32A, STMN4, TAFA1, TBATA, TBX4, TCIM, TDO2, TFAP2B, TLR4, TMC5, TMEM163, TMEM229B, TMPRSS2, TNFAIP6, TNFSF10, TNFSF18, TNIP3, TRAF1, TREML1, TRPA1, TSLP, TXLNB, UBD, UNC13A, UNC5B, UTS2R, VASH2, VCAM1, VNN1, VSX2, WFDC5, WNT4, WT1, ZAN, ZC3H12A, ZP4
Column: NIHMS1522095-supplement-Supp_Table_3.docx-0-Gene_name
Caption: those with primary and secondary inflammatory response signatures (Extended Data Fig. 4g, h and **Table S3**)

Paper: PMC6812682
